Gene lists read by software from the paper's tables and supplementary files (Rummagene). Names were converted to human gene symbols, whatever the organism studied; row order is not kept.

Genes (20): CCN2 CRP EGF FGF2 GAPDH IGF1 MMP13 MMP14 MMP2 MMP3 MMP9 PCLAF PDGFB PDGFD PF4 TIMP1 TIMP2 TIMP3 TNFRSF1A TPO
Column: 41598_2021_91416_MOESM1_ESM.docx-2-Protein
Caption: observed between pre-HD and healthy control levels, though post-HD levels were significantly suppressed (Fig. **SF1**)  Supplementary Information 1

Genes (21): EGF FGF2 GAPDH IGF1 MMP1 MMP13 MMP14 MMP2 MMP24 MMP3 MMP9 P2RY12 PAFAH2 PDGFB PDGFD PF4 PPBP TBXAS1 TIMP1 TIMP2 TIMP3
Column: 41598_2021_91416_MOESM1_ESM.docx-3-RNA_Target
Caption: observed between pre-HD and healthy control levels, though post-HD levels were significantly suppressed (Fig. **SF1**)  Supplementary Information 1

Genes (19): CCN2 EGF FGF2 GAPDH IGF1 MMP1 MMP14 MMP2 MMP24 MMP3 MMP9 PDGFB PDGFD PF4 PPBP TIMP1 TIMP2 TIMP3 TNFRSF1A
Column: 41598_2021_91416_MOESM1_ESM.docx-4-Protein_Target
Caption: observed between pre-HD and healthy control levels, though post-HD levels were significantly suppressed (Fig. **SF1**)  Supplementary Information 1

Paper: PMC8175411
